Paper: PMC10121712 (part 17 of 38)
Source: Rummagene, which extracts columns of genes from supplementary tables. Genes are given as human symbols even where the study used another organism, and not in the table's order.

Column: 41467_2023_37437_MOESM11_ESM.xlsx-Microglia_5_7-Unnamed_0
Caption: compared to all other cell states in the same cell type (Supplementary Datasets 7, **8**)  Supplementary Dataset 8
Genes (1922): AAK1 ABCA1 ABCA2 ABCA6 ABCA7 ABCA8 ABHD17B ABHD3 ABHD6 ABR ACACA ACAD9 ACADSB ACAP2 ACER2 ACOT7 ACSS1 ACTL6A ACTN1 ACTN2 ACYP1 ADAM10 ADAM12 ADAM19 ADAM22 ADAMTS18 ADAMTSL3 ADARB2 ADCY5 ADCY9 ADD1 ADGRB3 ADGRG5 ADGRL3 ADIPOR2 ADK ADNP ADSS2 AEBP2 AFDN AFG2A AFMID AGAP1 AGMO AGPAT4 AGTPBP1 AHI1 AK5 AKAP13 AKAP6 AKIRIN2 AKR1A1 ALDH7A1 ALMS1 AMER2 AMOTL1 AMOTL2 ANAPC1 ANAPC7 ANK2 ANK3 ANKFY1 ANKIB1 ANKLE2 ANKRD18A ANKRD28 ANKRD36 ANKRD36C ANKS1B ANO10 ANO4 ANO6 ANP32B ANP32E AOPEP AP3B1 APBA2 APBB1 APBB2 API5 APLP1 APOLD1 APP ARAP2 ARFGEF3 ARHGAP1 ARHGAP10 ARHGAP11A ARHGAP15 ARHGAP18 ARHGAP20 ARHGAP21 ARHGAP23 ARHGEF11 ARHGEF37 ARHGEF9 ARID2 ARIH2 ARL13B ARL6IP6 ARNT2 ARRDC3 ARRDC5 ARSB ASAH1 ASAP1 ASAP2 ASCC3 ASF1B ASH2L ASPA ASPH ASPN ASRGL1 ASTN2 ASXL1 ASXL2 ASXL3 ATAD2 ATAD5 ATG10 ATG13 ATG16L2 ATG4C ATL1 ATL2 ATL3 ATP10B ATP13A3 ATP1B1 ATP1B3 ATP23 ATP2A2 ATP2A3 ATP5F1C ATP6V0A1 ATP8A1 ATP9A ATR ATRNL1 ATXN1 ATXN3 ATXN7 AUH AUNIP AURKA B3GAT1 B3GLCT BACH2 BARD1 BAZ1B BAZ2B BBS2 BBS9 BBX BCAP29 BCAR1 BCAS1 BCL2 BCL6 BDH1 BEST1 BICD1 BIRC5 BLM BLTP3A BMERB1 BMPR1A BNIP3L BOK BRCA1 BRCA2 BRI3 BRI3BP BRIP1 BRME1 BRMS1L BRSK1 BTBD3 BTBD7 BTG3 BUB1 BUB3 C10orf90 C12orf76 C18orf54 C19orf47 C1orf122 C1orf159 C1orf21 C21orf58 C21orf91 C3orf70 C5 C5orf34 C6orf89 CA2 CABIN1 CACNA2D1 CACNA2D3 CADM1 CADM2 CADM4 CALCOCO1 CALD1 CALN1 CAMK1 CAMK1D CAMK2N1 CAPRIN1 CAPZA1 CARD8 CARMIL1 CARNS1 CASK CASP2 CASP8AP2 CBFB CBLB CBR3 CBR4 CBX5 CCDC117 CCDC122 CCDC137 CCDC14 CCDC146 CCDC15 CCDC150 CCDC171 CCDC18 CCDC200 CCDC73 CCDC77 CCHCR1 CCK CCNA2 CCNB1 CCNB2 CCND3 CCNE1 CCNE2 CCNF CCP110 CD22 CD2AP CD9 CDC14B CDC25C CDC27 CDC42BPA CDC42SE2 CDC45 CDC6 CDC7 CDCA2 CDCA4 CDCA5 CDCA8 CDH11 CDH19 CDH2 CDH20 CDH23 CDH26 CDH8 CDK18 CDK5RAP2 CDK6 CDKAL1 CDKL1 CDKL5 CDKN2A CDKN2C CDKN3 CDV3 CDYL2 CECR2 CENPA CENPC CENPE CENPF CENPH CENPI CENPK CENPL CENPN CENPO CENPP CENPQ CENPU CENPX CEP112 CEP128 CEP152 CEP192 CEP295 CEP41 CEP43 CEP55 CEP57 CEP57L1 CEP70 CEP72 CEP78 CEP85 CEP89 CERCAM CERS4 CERS6 CERT1 CES4A CFAP20DC CFAP44 CFL2 CFLAR CGAS CHADL CHAF1A CHAF1B CHCHD3 CHCT1 CHD1L CHD2 CHD9 CHEK1 CHEK2 CHRM5 CHST11 CHST3 CHSY3 CHTF18 CIP2A CIRBP CIT CKAP2 CKAP5 CKS1B CKS2 CLASP2 CLCN4 CLDND1 CLIC4 CLIP2 CLIP4 CLMN CLOCK CLSPN CLYBL CMAS CMC2 CMIP CMPK1 CMTR1 CNDP1 CNKSR3 CNOT1 CNOT10 CNOT2 CNOT6L CNOT9 CNP CNTLN CNTN2 CNTNAP2 CNTNAP4 CNTRL CNTROB COA1 COBL COL16A1 COL18A1 COL4A5 COL9A2 COLGALT2 COP1 COQ2 CORO2B CPAP CPEB1 CPEB2 CPEB3 CPLANE1 CPM CPNE2 CPNE5 CPNE8 CPOX CPQ CPSF3 CR1L CREB5 CRIM1 CRTC3 CRYAB CSMD2 CSRNP3 CSRP1 CTBP2 CTCF CTDSPL CTDSPL2 CTNNA3 CTNNAL1 CTNND2 CTPS1 CTTN CUEDC1 CUX1 CXXC5 CYB5B CYLD CYP27A1 CYP2J2 DAAM2 DAPK2 DARS2 DBF4 DBF4B DCAF12 DCAKD DCBLD1 DCC DCK DCLRE1C DDB2 DDIAS DDIT4 DDX11 DDX17 DDX39A DDX46 DEK DENND1A DENND1B DENND2A DENND2B DENND6A DEPDC1B DERA DERL3 DGKH DGKI DHDDS DHFR DHRS4L2 DHX57 DHX9 DIAPH1 DIAPH2 DIAPH3 DICER1 DIP2B DIP2C DIXDC1 DLC1 DLG1 DLG2 DMC1 DMD DMXL2 DNA2 DNAH17 DNAJB2 DNAJC1 DNAJC6 DNAJC9 DNER DNM3 DNMBP DNMT1 DNMT3B DOCK1 DOCK2 DOCK3 DOCK5 DOCK8 DOCK9 DONSON DPF3 DPP6 DPY19L4 DPYSL2 DPYSL5 DRC8 DSCAM DSCAML1 DSCC1 DSEL DSN1 DST DTL DTNBP1 DTWD1 DTYMK DUSP16 DUT DYNC1I1 DYSF DZIP1L DZIP3 E2F1 E2F3 EAF2 ECE1 ECI1 ECM2 ECT2 EDIL3 EED EEIG1 EEIG2 EFCAB11 EFHD1 EFL1 EFR3B EGLN3 EHBP1 EIF2AK2 EIF2AK3 EIF5B EIPR1 ELAPOR2 ELAVL3 ELF2 ELL ELL2 ELMO1 ELMO2 ELOVL7 EMC10 EML2 EML4 EML5 EMSY ENAH ENDOD1 ENOX1 ENPP2 ENPP6 ENTPD5 EOGT EPB41L1 EPB41L3 EPN2 EPSTI1 ERBB3 ERBB4 ERBIN ERC1 ERCC6L ERMN ERMP1 ERP29 ESCO2 ESR1 ESRRG ETS2 ETV1 EVA1C EXO1 EXOC4 EXOC6 EXOC6B EXOG EXOSC8 EXPH5 EZH2 EZR F13A1 FA2H FADS1 FAF1 FAM107B FAM110A FAM111A FAM117B FAM124A FAM13C FAM168A FAM169A FAM171A1 FAM184A FAM219A FAM222A FAM241A FANCA FANCB FANCC FANCD2 FANCI FANCL FANCM FARP1 FARS2 FAXDC2 FBRSL1 FBXL7 FBXO32 FBXO34 FBXO5 FCHO1 FCHSD2 FDPS FERMT2 FEZ1 FEZ2 FGF1 FGFR2 FIGN FIGNL1 FIRRM FKBP5 FMN1 FMNL2 FOLH1 FOSL2 FOXM1 FOXN3 FRMD4B FRMD5 FRYL FTH1 FUS FUT8 FUT9 FYN FZR1 G2E3 GAB1 GALNT11 GALNT12 GALNT13 GALNT15 GALNT2 GAREM1 GARNL3 GART GAS2L3 GATAD2A GATM GBE1 GBF1 GDI2 GDPD1 GEN1 GGA2 GGH GGNBP2 GINS1 GINS2 GINS4 GLMN GLO1 GLRX GLS GLTP GMNN GMPS GNAI1 GNAO1 GNB1 GNG2 GNG7 GPC5 GPD2 GPI GPM6B GPR137C GPR37 GPR82 GPRC5B GPSM2 GRAMD1B GRB10 GREB1L GREM1 GRIA2 GRIA4 GRID1 GRM3 GSK3B GSN GSS GSTCD GSTO2 GTSE1 GUSB GXYLT1 GXYLT2 H1-3 H2AC6 H2AX H2AZ1 H2AZ2 H2BC5 H4C3 HAAO HABP4 HACD3 HACE1 HAMP HAPLN2 HAT1 HAUS1 HAUS2 HAUS5 HAUS8 HBP1 HBS1L HCLS1 HDAC1 HDLBP HECTD2 HECW2 HELLS HEPACAM HERC2 HERC5 HHIP HID1 HIF1A HINT3 HIP1 HIP1R HIPK2 HIVEP3 HLA-DRA HLTF HMGB2 HMGN2 HMMR HNRNPAB HNRNPD HNRNPH1 HNRNPUL1 HP1BP3 HPGDS HPRT1 HS2ST1 HS3ST4 HS3ST5 HSD17B11 HSD17B4 HSPA12A HSPA1A HSPA8 HTATIP2 HTRA1 HTT HYDIN ID2 IDH2 IFI27L1 IFI44 IFI6 IFT122 IFT25 IGF1R IGSF11 IKBIP IKBKB IKZF1 IL1RAP IL1RAPL1 ILF3 IMMP1L IMMT INCENP INF2 ING2 INPP1 INTS7 IPO9 IQCJ-SCHIP1 IQCK IQGAP2 IQGAP3 IQSEC1 IRAK2 IRAK3 ITGAX ITGB3BP ITGB8 ITM2B ITPKB ITPR3 JADE1 JAKMIP2 JAKMIP3 JAM2 JAM3 JAZF1 JMJD1C JMY JPT1 JPT2 KANK1 KANK2 KATNAL1 KAZN KBTBD3 KCMF1 KCNAB2 KCNC4 KCNH8 KCNK13 KCNMA1 KCNMB4 KCTD3 KCTD8 KDM4B KDM5B KDM7A KHDC4 KHDRBS1 KIAA0319L KIAA0753 KIAA0930 KIAA1328 KIAA1549 KIAA1755 KIF11 KIF13A KIF14 KIF15 KIF18A KIF18B KIF19 KIF1A KIF1B KIF20B KIF21A KIF22 KIF23 KIF24 KIF2A KIF2C KIF4A KIF5B KIF5C KIF6 KIFC1 KIFC2 KIRREL3 KIZ KLF13 KLF9 KLHL22 KLHL24 KLHL3 KLHL32 KLHL4 KMO KMT2E KMT5B KNL1 KNOP1 KNTC1 KPNA2 KPNA3 KPNB1 L2HGDH LAMA2 LAMP2 LANCL1 LARGE1 LARP1B LARP4B LARP6 LCORL LCP2 LDB3 LDLRAD4 LGI3 LGR4 LGR5 LHFPL6 LIFR LIG1 LIMCH1 LIMD1 LIMK2 LIN52 LIN54 LIN9 LINGO1 LIPA LIPC LMBR1L LMBRD1 LMNA LMNB1 LMNB2 LMO7 LMTK1 LNPEP LNPK LNX2 LPAR1 LPGAT1 LPIN2 LRMDA LRP1B LRP2 LRP2BP LRP4 LRP6 LRP8 LRR1 LRRC1 LRRC14 LRRC20 LRRC37A3 LRRC4B LRRC4C LRRC63 LRRC7 LRRCC1 LRRFIP1 LRRTM3 LSAMP LSM4 LSS LTBP1 LTO1 MACROH2A1 MACROH2A2 MAG MAGEC3 MAGI2 MAGI3 MAL MAMDC2 MAN2A1 MAP1A MAP1B MAP2K1 MAP3K20 MAP4K4 MAP4K5 MAP7 MAPK10 MAPK9 MAPKAP1 MAPKAPK5 MAPRE1 MAPRE2 MAPT MARCHF1 MARCHF3 MARCHF7 MARCHF8 MAST2 MASTL MATN2 MBD2 MBNL1 MBNL2 MBNL3 MBOAT1 MBOAT2 MBP MCC MCM10 MCM2 MCM3 MCM4 MCM5 MCM6 MCM7 MCM8 MCM9 MCMBP MCPH1 MCRIP1 MCU MCUB ME2 ME3 MED15 MED28 MED4 MEF2A MEGF10 MEGF9 MEI1 MEIS1 MEIS2 MELK METTL15 METTL4 MFAP3L MFHAS1 MGAT5 MGME1 MGMT MICA MICAL3 MICB MICU1 MID1 MIMS1 MIS18BP1 MKLN1 MKRN3 MLLT3 MMP24OS MMS22L MND1 MNS1 MOB3B MOBP MOCOS MOG MPDU1 MPDZ MPHOSPH9 MPP2 MRE11 MRPS16 MRPS18B MRPS27 MRTFA MRTFB MS4A4E MSANTD4 MSH2 MSH3 MSH6 MSI2 MSRA MT-CO1 MT-CO3 MTBP MTCL2 MTF2 MTHFD1 MTHFD1L MTMR10 MTMR2 MTMR7 MTURN MTUS1 MXD3 MXI1 MYBL1 MYBL2 MYO19 MYO1D MYO6 MYOM1 MYRF MYRIP MZT2A N4BP2L2 NAA50 NADK2 NALCN NAP1L1 NAP1L4 NASP NAV1 NAV2 NBEA NCAM1 NCAM2 NCAPD2 NCAPD3 NCAPG NCAPG2 NCAPH NCKAP1 NCKAP5 NCOA7 NDC1 NDFIP2 NDOR1 NDRG1 NDRG2 NDUFAF6 NDUFB1 NECAB1 NEDD1 NEDD4 NEDD4L NEDD9 NEGR1 NEMP1 NEMP2 NEO1 NET1 NETO2 NEURL1B NF1 NFASC NFATC2 NFATC2IP NFIB NFIC NFIX NHSL3 NIBAN1 NIM1K NINJ2 NKAIN1 NKAIN2 NKX6-2 NLGN1 NLGN3 NLGN4Y NLK NME3 NNT NOCT NOD1 NOP56 NOS1AP NOVA1 NPAS3 NPAT NPC1 NPC2 NPL NPTN NRM NRP1 NRXN3 NSD2 NSL1 NSMCE2 NT5DC1 NT5DC2 NTM NTNG2 NTRK2 NUCKS1 NUDT21 NUF2 NUP107 NUP155 NUP160 NUP188 NUP205 NUP210 NUP214 NUP43 NUP50 NUP58 NUP93 NUP98 NUSAP1 NXPE3 OAS3 ODF2 OGG1 OGN OIP5 OLA1 OPALIN OPN3 ORC1 ORC6 OSBP2 OSBPL1A OSBPL3 OSBPL6 OSTM1 OTUD7A OTUD7B OTULINL OXCT1 P2RX7 P2RY8 PABIR2 PABIR3 PACS2 PACSIN2 PADI2 PAIP2B PAK1 PALM2AKAP2 PANK1 PARD3B PARN PARP1 PARP14 PARP2 PARP8 PARPBP PASK PBRM1 PBX1 PBX3 PCBP2 PCBP4 PCDH10 PCDH17 PCDH9 PCGF6 PCNA PCNT PCSK6 PCYT1B PDE10A PDE1A PDE1C PDE4B PDE4DIP PDE6B PDE7A PDE8A PDGFB PDK4 PDS5A PDS5B PDSS2 PDZD2 PEBP1 PER3 PEX5L PFDN1 PGAM1 PGCKA1 PGP PHACTR2 PHACTR3 PHACTR4 PHF19 PHF7 PHIP PHLDA3 PHLDB1 PHLPP1 PHTF2 PHYHIPL PHYKPL PIAS1 PIAS2 PICK1 PIDD1 PIEZO2 PIGX PIK3AP1 PIK3C2B PIK3CA PIK3CB PIK3R5 PILRA PIM1 PIP4K2A PKD2 PKM PKMYT1 PKN3 PLA2G4C PLAAT3 PLAGL1 PLCL1 PLCL2 PLD1 PLD5 PLEKHA1 PLEKHB1 PLEKHG1 PLEKHG3 PLEKHH1 PLEKHH3 PLK4 PLLP PLP1 PLPP2 PLPP3 PLPPR1 PLS3 PLXNB1 PLXNC1 PMP22 PNISR PNPLA7 POC1A POGLUT3 POLA1 POLA2 POLD1 POLD3 POLE POLE2 POLH POLQ POLR2D POLR2F POLR2H POP5 POT1 POU3F3 PPARD PPFIA2 PPFIBP1 PPFIBP2 PPIH PPM1B PPM1D PPM1G PPM1H PPME1 PPP1R12A PPP1R16B PPP1R9A PPP2R2A PPP2R2B PPP2R3A PPP2R3B PPP3CA PPP4R1 PREP PREX2 PRIM1 PRIM2 PRIMPOL PRKACB PRKCA PRKCB PRKCQ PRKD1 PRKD3 PRKDC PRKN PRPF40A PRPS2 PRPSAP1 PRR11 PRR18 PRR5L PRRC2C PRRG4 PRUNE2 PSAT1 PSEN1 PSIP1 PSMD14 PSPC1 PTBP1 PTCH1 PTDSS1 PTK2 PTMS PTN PTPN13 PTPN22 PTPN7 PTPN9 PTPRD PTPRF PTPRK PTPRS PUM2 PXK QDPR QKI R3HDM1 RAB10 RAB11FIP4 RAB1A RAB27A RAB30 RAB40B RABEP2 RABL6 RACGAP1 RAD18 RAD21 RAD51AP1 RAD51B RAD51C RAD54B RAD54L RAF1 RALGAPA1 RALGDS RALY RANBP9 RAPGEF3 RAPGEF5 RASAL2 RASGRF1 RASGRF2 RASSF1 RASSF7 RB1 RBBP4 RBBP7 RBBP8 RBFOX2 RBL1 RBM14-RBM4 RBM15 RBM17 RBM6 RBMX RCAN2 RCC1 RCOR1 RECQL RECQL4 REL REPS2 RETREG1 REV1 REXO5 RFC1 RFC2 RFC3 RFC4 RFC5 RFTN2 RFWD3 RFX2 RGCC RHEB RHOBTB1 RHOU RIC1 RIF1 RILPL1 RIN2 RMI1 RMI2 RMND5A RNASEH2B RNF111 RNF121 RNF13 RNF144A RNF168 RNF213 RNF220 RNFT2 RNGTT ROBO1 ROCK2 ROR1 RP2 RPA1 RPA2 RPGRIP1L RPL37A RPP38 RPS6KA4 RRM1 RSRC1 RSRP1 RTKN RTN3 RTN4 RTTN RUFY1 RUMY1 RUSC2 RYBP RYR2 S100B S100PBP SAC3D1 SACK1D SAE1 SAMD12 SAMSN1 SAMTOR SANBR SASH1 SASS6 SCAI SCAMP5 SCAPER SCD SCD5 SCG5 SCGB2B2 SCLT1 SCMH1 SCML2 SDK1 SEC11A SEC14L5 SEC22A SECISBP2L SELENOI SELENOP SEM1 SEMA3B SEMA3C SEMA4D SEMA5A SEMA6A SEMA6D SENP1 SEPTIN10 SEPTIN4 SEPTIN7 SEPTIN8 SERINC5 SETD3 SETD5 SF3B3 SFI1 SFMBT1 SFXN1 SGCD SGCE SGIP1 SGK1 SGO1 SGO2 SH2B3 SH3BP4 SH3D19 SH3GL3 SH3KBP1 SH3PXD2A SH3TC2 SHC4 SHCBP1 SHISAL2A SHLD2 SHROOM4 SHTN1 SIK3 SIMC1 SIN3A SIPA1L2 SKA2 SKI SLAIN1 SLBP SLC12A2 SLC12A8 SLC13A3 SLC1A4 SLC20A1 SLC22A15 SLC22A23 SLC24A2 SLC25A12 SLC25A13 SLC25A27 SLC25A40 SLC25A48 SLC25A53 SLC27A1 SLC2A13 SLC2A9 SLC31A2 SLC35D2 SLC37A4 SLC38A1 SLC39A11 SLC44A1 SLC4A7 SLC4A8 SLC5A11 SLC6A1 SLC6A15 SLC6A8 SLC71A2 SLC7A1 SLC7A14 SLC7A5 SLC7A6 SLC8A1 SLC9D1 SLCO1A2 SLCO3A1 SLF1 SLFN11 SLFN13 SLFNL1 SLIT2 SLX4IP SMAD6 SMAP2 SMARCA2 SMARCAD1 SMC1A SMC1B SMC2 SMC3 SMC4 SMC5 SMC6 SMCHD1 SMCO4 SMOC1 SMPD4 SMURF2 SMYD3 SMYD4 SND1 SNRNP70 SNTB1 SOBP SORCS2 SORT1 SOX10 SOX2 SOX8 SP3 SPAG1 SPART SPATS2 SPATS2L SPC24 SPC25 SPDYA SPICE1 SPIDR SPINDOC SPOCK1 SPOCK3 SPP1 SPPL2A SPRED2 SPTAN1 SPTBN1 SRBD1 SRCIN1 SREBF1 SREK1 SRPK1 SRSF10 SRSF4 SRSF7 ST18 STAB1 STAG1 STAT1 STEAP3 STIL STIM1 STIM2 STK24 STK32B STK39 STMN1 STOX2 STRIP2 STXBP3 STXBP5 STXBP6 SUCLG2 SUGP2 SUN2 SUPT16H SUSD3 SUV39H2 SUZ12 SVEP1 SVIL SWT1 SYCP2 SYK SYNDIG1 SYNE2 SYNJ2 SYT9 TAB2 TACC3 TADA2A TAF12 TAF15 TAF1B TAF5 TAFA5 TARS3 TASP1 TBC1D1 TBC1D31 TBC1D4 TCF19 TCP11L2 TDP1 TECPR2 TENT4A TF TFDP1 TFR2 TGFBI THAP6 THOC1 THOC3 THRA THRAP3 THRB TICRR TIMELESS TJP1 TK1 TLE4 TLK1 TLR2 TLR5 TM7SF3 TMC6 TMC7 TMCC2 TMCO4 TMEFF2 TMEM106C TMEM107 TMEM131L TMEM132C TMEM135 TMEM144 TMEM165 TMEM168 TMEM201 TMEM232 TMEM235 TMEM245 TMEM44 TMEM63A TMEM64 TMEM71 TMEM98 TMOD3 TMPO TMTC2 TMTC4 TNFAIP8 TNFRSF10D TNFSF13B TNIK TNRC6C TNS3 TOB2 TOE1 TOM1L2 TONSL TOP3A TOP6BL TOPBP1 TP53TG5 TP73 TPGS2 TPM3 TPPP TPRN TPX2 TRA2B TRAIP TRAPPC9 TRERF1 TRIM14 TRIM2 TRIM33 TRIM37 TRIM62 TRIM9 TRIO TRMT13 TRMT1L TRPM6 TRPM7 TTC13 TTC14 TTC28 TTC39C TTF2 TTI1 TTLL11 TTLL12 TTLL5 TTLL7 TTYH1 TTYH2 TUBA1A TUBA1B TUBB TUBB4A TUBE1 TUBGCP3 TUBGCP5 TULP4 TXLNA TXNIP TYK2 TYMS TYRO3 UBA2 UBAP2 UBASH3B UBE2B UBE2D2 UBE2S UBE2T UBL3 UGDH UGGT2 UGT8 UHRF1 ULK4 UNC5C UNC79 UNG UPF2 UQCC2 USP1 USP12 USP13 USP32 USP37 USP47 USP54 UTP23 UTRN VAV2 VAV3 VKORC1L1 VPS13A VPS13B VPS45 VPS8 VRK1 VSIG10 VSTM2B VXN WASHC4 WBP2 WDFY2 WDHD1 WDR48 WDR59 WDR62 WDR76 WDR90 WEE1 WHRN WIPI1 WLS WWOX WWTR1 XAF1 XPO1 XRCC2 XRCC3 XRCC4 XRCC5 XYLB YAF2 YPEL2 YTHDC1 YY1 ZBED5 ZBTB16 ZBTB20 ZBTB37 ZBTB38 ZBTB4 ZBTB44 ZC3H13 ZC3H14 ZC3H3 ZC3H7A ZCCHC24 ZDHHC11 ZDHHC11B ZDHHC13 ZDHHC17 ZDHHC20 ZDHHC6 ZDHHC9 ZEB1 ZER1 ZFAND3 ZFHX3 ZFHX4 ZFX ZFYVE16 ZGRF1 ZHX2 ZHX3 ZIC1 ZKSCAN1 ZMYM1 ZNF100 ZNF135 ZNF189 ZNF208 ZNF215 ZNF257 ZNF280D ZNF365 ZNF367 ZNF397 ZNF43 ZNF462 ZNF483 ZNF519 ZNF532 ZNF536 ZNF592 ZNF608 ZNF638 ZNF654 ZNF66 ZNF69 ZNF706 ZNF708 ZNF710 ZNF714 ZNF718 ZNF726 ZNF730 ZNF804A ZNF827 ZNF83 ZNF90 ZNF93 ZNG1F ZRANB3 ZSWIM9 ZWILCH

Column: 41467_2023_37437_MOESM11_ESM.xlsx-Microglia_5_8-Unnamed_0
Caption: compared to all other cell states in the same cell type (Supplementary Datasets 7, **8**)  Supplementary Dataset 8
Genes (211): ABCC2 ABCC4 ABHD3 ACER2 ACTR3C ADAM28 ADAR ADCY7 ADPRS AFF1 ALAS1 ANAPC16 ANKAR ANKDD1B AOAH AP4B1 APP ARHGAP5 ASB4 ATP2C1 ATP6V1C1 ATPSCKMT BAG3 BBX BID BLTP1 C17orf67 CACYBP CASP1 CASP5 CASP7 CCDC117 CCT3 CCT4 CDK17 CERS6 CFLAR CGAS CHRNA5 CLCN4 CLEC7A CLIC2 CNDP2 CNOT2 CREBRF CRYZ CSGALNACT1 CTSB CTSZ CWF19L2 CYP39A1 DCDC1 DCP2 DISC1 DNAJA1 DNAJA4 DNAJB1 DNAJB6 DNAJC22 DPYSL2 EFCAB13 EIF2S2 ELOVL5 ELP4 ENGASE FBXL14 FKBP4 FNDC3B FOXN3 GLS GPBP1 GPHRB GRB2 GTF3C3 HERC4 HIBCH HIKESHI HNRNPU HPCAL1 HSP90AB1 HSPA4 HSPA4L HSPA6 HSPA8 HSPA9 HSPB1 HSPD1 HSPE1-MOB4 HSPH1 IARS1 IER5 INPP5A ITGB3BP KANSL1L KATNAL2 KCNIP1 KCNK13 KDM5A KTN1 LAP3 LARP4 LCP1 LDLRAD4 LIMD1 LRIG1 LRPPRC MAGI3 MAP2K5 MATR3 MBNL2 MBOAT7 MCU MECP2 MED4 MEGF11 METTL13 METTL21A MFSD1 MIB1 MITD1 MLKL MORC4 MRPL18 MRPS6 MS4A14 MS4A6A MSN MT-CO1 MTUS1 MVB12B NAA16 NAPSA NCF1 NEDD4L NFKB1 NOP58 NR3C1 OGT OTULIN OXR1 P4HA1 P4HA2 PARP12 PHC2 PIGT PIK3R1 PKDCC PLEK POLB PPME1 PPP1CC PPP1R15A PRKACB PRMT3 PTGES3 RAB39A RANGAP1 RHBDD1 RIGI RNF150 RPS6KA2 RUNX1 SAMD9 SAMTOR SCARB2 SELENOW SERPINH1 SESN3 SIRT2 SLC12A7 SLCO2B1 SLX4IP SNAP23 SNX3 SORBS1 SOS1 SPATS2L SPECC1 SQOR SSH2 ST13 ST6GAL1 STIP1 SUGT1 TACC1 TAOK3 TARS1 TBC1D12 TBC1D22A TLE4 TLN2 TMEM131 TMEM243 TMTC3 TPD52L2 TRAF3 TRAM2 TRIM14 TRIM26 TSEN15 TSHZ1 UBE2B UBE2D3 USP45 XPO1 XPOT YARS1 ZC3HAV1 ZFAND2A ZNF706 ZNF83

Column: 41467_2023_37437_MOESM11_ESM.xlsx-Microglia_6_7-Unnamed_0
Caption: compared to all other cell states in the same cell type (Supplementary Datasets 7, **8**)  Supplementary Dataset 8
Genes (2288): ABAT ABCA1 ABCA10 ABCA2 ABCB10 ABCC8 ABHD12 ABHD3 ABLIM1 ABR ABTB3 ACAP2 ACBD3 ACBD6 ACER3 ACOT7 ACSBG1 ACSS3 ACTL6A ACTN4 ACYP1 ADAM11 ADAM22 ADAM23 ADAM32 ADAMTSL1 ADARB2 ADCY1 ADCY2 ADCY5 ADCY8 ADD2 ADGRB2 ADGRB3 ADGRD1 ADGRG5 ADGRL2 ADGRL3 ADGRV1 ADK ADNP AEBP2 AFAP1 AFDN AFF2 AFF3 AFG2A AGAP3 AGBL4 AGPAT4 AGPS AJAP1 AK2 AK5 AKAP12 AKAP13 AKAP6 AKAP8L AKIRIN2 AKR1A1 ALDH1L1 ALK ALMS1 AMOTL1 AMPH ANAPC7 ANK1 ANK2 ANK3 ANKDD1A ANKFY1 ANKLE2 ANKMY1 ANKRD30BL ANKRD33B ANKRD36 ANKRD36C ANKS1B ANLN ANO3 ANO4 ANO5 ANO6 ANP32B ANTXR1 ANTXR2 ANXA1 AP1M1 AP3B1 AP3B2 APBA2 APBB1IP APBB2 APC2 APOLD1 APP APPL1 AQP4 ARAP1 ARFGEF3 ARHGAP11A ARHGAP15 ARHGAP18 ARHGAP20 ARHGAP22 ARHGAP25 ARHGAP32 ARHGAP33 ARHGAP44 ARHGEF17 ARHGEF26 ARHGEF28 ARHGEF4 ARID1A ARID2 ARL13B ARL6IP6 ARNT2 ARPP21 ARSB ASAP2 ASCC3 ASF1B ASH2L ASIC2 ASPM ASPN ASRGL1 ASTN1 ASTN2 ASXL1 ASXL2 ASXL3 ATAD2 ATAD5 ATCAY ATG10 ATG2B ATL1 ATL2 ATL3 ATP11C ATP13A4 ATP1A2 ATP1B3 ATP2A2 ATP2A3 ATP2B1 ATP2B2 ATP6V0A1 ATP6V1G1 ATP8A1 ATP8A2 ATP9A ATR ATRN ATRNL1 AUH AUNIP AURKA B3GAT1 B3GLCT B4GALNT4 BAALC BACH2 BAIAP2 BAIAP3 BARD1 BAZ1A BAZ1B BBS2 BCL11A BCL2 BCL6 BCL7B BCR BEND6 BICC1 BICDL1 BICRAL BIRC5 BLM BLMH BMERB1 BMPER BMPR1A BMPR1B BNIP3L BOC BRCA1 BRCA2 BRD7 BRI3 BRI3BP BRINP1 BRINP2 BRINP3 BRIP1 BRME1 BRSK1 BRSK2 BRWD3 BSN BTAF1 BTBD7 BTBD8 BTG3 BUB1 BUB1B BUB3 BUD13 C10orf90 C14orf132 C17orf67 C1orf159 C1orf21 C21orf58 C2CD3 C5 C5orf34 C8orf34 CA10 CA11 CABIN1 CABP1 CACHD1 CACNA1A CACNA1B CACNA1C CACNA1E CACNA2D1 CACNA2D3 CACNB2 CACNG2 CACNG3 CACNG8 CADM1 CADM2 CADM3 CADPS CADPS2 CALCOCO1 CALD1 CALN1 CAMK1D CAMK2A CAMK2B CAMK2G CAMK4 CAMKK1 CAND1 CAP2 CAPN2 CAPRIN1 CAPZA1 CARD8 CARHSP1 CASK CASP8AP2 CBFB CBLN2 CBR4 CBX5 CCDC137 CCDC14 CCDC146 CCDC15 CCDC150 CCDC18 CCDC3 CCDC59 CCDC73 CCDC77 CCDC85A CCDC88A CCM2 CCNA2 CCNB1 CCNB2 CCND2 CCND3 CCNE2 CCNF CCNH CCP110 CCSER1 CD2AP CDC14B CDC25A CDC27 CDC42BPA CDC42SE2 CDC7 CDCA3 CDCA4 CDCA8 CDH10 CDH11 CDH12 CDH13 CDH18 CDH2 CDH20 CDH23 CDH26 CDH4 CDH8 CDH9 CDHR3 CDIN1 CDK14 CDK19 CDK5RAP2 CDKAL1 CDKL5 CDKN2A CDKN2C CDKN3 CDON CEACAM1 CEBPD CEBPZ CECR2 CELF4 CELF5 CENPA CENPB CENPC CENPE CENPF CENPH CENPI CENPK CENPL CENPN CENPO CENPP CENPQ CENPU CEP112 CEP126 CEP128 CEP152 CEP162 CEP192 CEP295 CEP43 CEP57 CEP57L1 CEP70 CEP72 CEP76 CEP78 CEP83 CEP85 CERS4 CERS6 CFAP54 CFAP70 CFDP1 CFLAR CGAS CHAF1A CHAF1B CHCHD3 CHD1L CHD5 CHD8 CHD9 CHEK1 CHEK2 CHL1 CHN1 CHRFAM7A CHRM3 CHST11 CHST12 CHTF18 CIP2A CIRBP CIT CKAP2 CKAP2L CKAP5 CKS1B CKS2 CLASRP CLIP2 CLIP4 CLOCK CLSPN CLSTN2 CLU CLVS1 CLVS2 CLYBL CMC2 CMIP CMSS1 CMTR1 CMYA5 CNKSR2 CNN3 CNNM1 CNOT1 CNOT10 CNOT2 CNOT9 CNRIP1 CNTLN CNTN1 CNTN3 CNTN4 CNTN5 CNTNAP2 CNTNAP3B CNTNAP4 CNTNAP5 CNTRL CNTROB COA1 COBL COBLL1 COL11A1 COL19A1 COL21A1 COL25A1 COL26A1 COL4A5 COL5A3 COLGALT2 COMT COP1 COPG2 COQ2 CORO2B CPAP CPE CPEB2 CPEB3 CPLANE1 CPNE3 CPNE4 CPSF3 CPT1C CR1L CRACD CRACDL CRB1 CREBBP CREBRF CRELD1 CRELD2 CRIM1 CRLS1 CRMP1 CROCC CRPPA CRTAC1 CRY2 CRYAB CSE1L CSGALNACT1 CSMD1 CSMD2 CSMD3 CSRNP3 CSRP1 CTBP2 CTCF CTDSPL2 CTNNA1 CTNNA2 CTNNA3 CTNND2 CTPS1 CTTN CUL1 CUX1 CUX2 CYFIP2 CYP27A1 DAAM2 DAB1 DACH1 DAP3 DAPK1 DARS2 DBF4 DBF4B DCAF1 DCAF12 DCC DCK DCLK1 DCLK2 DCPS DCTN4 DDAH1 DDB2 DDR2 DDX11 DDX39A DDX46 DDX60 DEK DENND1A DENND1B DENND2A DENND2B DENND6A DEPDC1 DEPDC1B DERA DERL2 DERL3 DGKB DGKG DGKH DGKI DGLUCY DHDDS DHX35 DHX57 DHX9 DIAPH1 DIAPH2 DIAPH3 DIDO1 DIP2C DKK3 DLC1 DLG2 DLGAP1 DLGAP2 DLGAP4 DMAC2L DMC1 DMD DMTN DNA2 DNAH6 DNAH7 DNAJB2 DNAJC1 DNAJC5 DNAJC6 DNAJC9 DNER DNM1 DNM2 DNM3 DNMT1 DNMT3B DOCK10 DOCK2 DOCK3 DOCK5 DOCK8 DOCK9 DOK5 DOK6 DONSON DPF3 DPP10 DPP6 DPY19L2 DPY19L4 DPYD DPYSL2 DRC11 DRC8 DSCAM DSCAML1 DSCC1 DSN1 DST DTL DTNA DTYMK DUSP16 DUT DYNC1I1 DZIP1 DZIP1L DZIP3 E2F1 E2F3 E2F7 EAF2 ECE1 ECI1 ECT2 EDA EDIL3 EEA1 EEIG2 EFCAB11 EFEMP1 EFHD1 EFNA5 EFR3B EGFR EGLN3 EHMT1 EIF2AK2 EIF2AK3 EIF2B3 EIF3A EIPR1 ELAPOR1 ELAPOR2 ELAVL2 ELAVL3 ELAVL4 ELF2 ELMOD1 EML6 EMSY ENAH ENOSF1 ENOX1 ENSA ENTPD5 ENTREP1 ENTREP2 EP400 EPB41L1 EPB41L3 EPB41L4B EPHA4 EPHA5 EPHA6 EPHA7 EPHB1 EPN2 EPS8 EPSTI1 ERAP2 ERBB4 ERC2 ERCC6L ERI1 ERI2 ERICH1 ERLIN1 ESRRG ETAA1 ETNK1 ETNPPL ETV6 EXOC4 EXOC6 EXOC6B EXOG EXOSC2 EXOSC8 EXOSC9 EXPH5 EZH2 F13A1 FAAH2 FADS1 FAF1 FAIM2 FAM107A FAM111A FAM114A1 FAM117B FAM133B FAM135B FAM13B FAM13C FAM168A FAM169A FAM171A1 FAM171B FAM217B FAM219A FAM24B FAM76B FAM78B FANCA FANCB FANCC FANCD2 FANCG FANCI FANCL FANCM FARP1 FARS2 FARSB FAT3 FBXL2 FBXL5 FBXL7 FBXO32 FBXO5 FBXW4 FCGBP FCHSD1 FCHSD2 FDPS FER FEZ2 FGF12 FGF14 FGF2 FGFR2 FHOD3 FIGN FIGNL1 FILIP1L FIRRM FKBP5 FLI1 FLRT2 FMN1 FMN2 FNDC3A FOXK2 FOXN2 FOXN3 FOXO1 FOXRED1 FRAS1 FRMD4A FRMD4B FRMD5 FRMPD4 FRRS1L FRY FRYL FSTL5 FUS FUT9 FYN FZD3 G2E3 GAB1 GAB2 GABBR1 GABBR2 GABRA2 GABRA4 GABRB1 GABRB2 GABRB3 GABRG1 GABRG2 GABRG3 GALNT10 GALNT13 GALNT14 GALNT17 GALNT18 GALNTL6 GAREM1 GARNL3 GART GAS2L3 GAS7 GATAD2A GBE1 GBF1 GDI2 GDPD1 GEN1 GFAP GFOD1 GGA2 GGH GGNBP2 GHR GINS1 GLE1 GLIS3 GLRB GLRX GLS GLT1D1 GMFB GMNN GMPS GNA14 GNAL GNAO1 GNAS GNB1 GNG2 GORASP2 GPBP1L1 GPC5 GPC6 GPD2 GPM6A GPM6B GPR137C GPR155 GPR158 GPR75-ASB3 GPSM1 GPSM2 GRAMD1C GRB10 GRB2 GREB1L GRIA1 GRIA2 GRIA3 GRIA4 GRID1 GRID2 GRIK1 GRIK2 GRIK3 GRIK4 GRIN1 GRIN2A GRIN2B GRIP1 GRM1 GRM3 GRM5 GRM7 GRM8 GSG1L GSS GSTCD GTSE1 GUCY1A2 GUK1 GULP1 GUSB H1-3 H2AX H2AZ1 H2AZ2 H2BC9 H4C3 HAAO HABP4 HACD3 HACE1 HAMP HAT1 HAUS1 HAUS2 HAUS5 HAUS6 HAUS8 HCN1 HDAC2 HDLBP HEATR4 HECW1 HECW2 HEG1 HELLS HERC2 HERC5 HIF3A HIVEP2 HK1 HLA-DRA HLF HLTF HMGB1 HMGB2 HMGCLL1 HMGN2 HMGXB4 HMMR HNRNPC HNRNPD HNRNPF HNRNPH1 HNRNPM HNRNPUL1 HOMER1 HP1BP3 HPGDS HPS5 HPSE2 HS2ST1 HS3ST2 HS3ST4 HS3ST5 HS6ST3 HSD17B11 HSPA12A HTR1E HTT HUNK HYDIN ICA1L IDH2 IDS IFI16 IFI27L1 IFI44 IFNGR2 IFT25 IGF1R IGFBP7 IGSF11 IGSF9B IKZF1 IL1RAPL1 IL1RAPL2 ILDR2 ILF3 IMMP1L IMMT INCENP INO80E INPP4B INTS7 INVS IPO9 IQCB1 IQCE IQCJ-SCHIP1 IQCK IQGAP1 IQSEC3 ITFG1 ITGA6 ITGA8 ITGAX ITGB3BP ITGB8 ITM2B ITPKB ITPR3 JADE1 JAKMIP2 JAKMIP3 JAM3 JAZF1 JMJD1C JMY JPH4 JPT2 KALRN KANK1 KANK2 KAT6A KATNAL1 KATNBL1 KAZN KCMF1 KCNAB1 KCNB1 KCNB2 KCNC2 KCND2 KCND3 KCNH1 KCNH5 KCNH7 KCNIP4 KCNJ3 KCNJ6 KCNK13 KCNMA1 KCNN2 KCNN3 KCNQ2 KCNQ3 KCNQ5 KCNT1 KCNT2 KCTD1 KCTD16 KCTD8 KDM2B KDM3B KDM4B KDM6A KDM7A KHDC4 KHDRBS1 KHDRBS2 KIAA0319 KIAA0930 KIAA1217 KIAA1328 KIAA1549L KIAA1671 KIF11 KIF13B KIF14 KIF15 KIF18A KIF18B KIF1A KIF1B KIF20B KIF21A KIF22 KIF24 KIF2A KIF2C KIF4A KIF5A KIF5B KIF5C KIFC2 KIRREL3 KIZ KLC2 KLHDC2 KLHL22 KLHL24 KLHL29 KLHL32 KLRD1 KMO KMT2C KMT5B KNDC1 KNL1 KNSTRN KNTC1 KPNA2 KPNB1 KRT10 KSR2 KYNU L2HGDH L3MBTL4 LAMC1 LARP4B LCA5 LCORL LDB2 LDHA LDLR LDLRAD4 LEPR LETMD1 LGI1 LGR4 LHFPL3 LHFPL4 LHFPL6 LIFR LIG1 LIMCH1 LIMD1 LIMK2 LIMS1 LIN52 LIN54 LIN7A LIN9 LINGO1 LINGO2 LIPA LMBRD1 LMNB1 LMNB2 LMO3 LMO7 LMTK1 LNPEP LNPK LONRF2 LPCAT3 LPIN1 LRFN2 LRFN5 LRMDA LRP1B LRP4 LRR1 LRRC20 LRRC3B LRRC49 LRRC4B LRRC4C LRRC7 LRRCC1 LRRN1 LRRN2 LRRTM3 LRRTM4 LSAMP LSM4 LTBP1 LTBP3 LUZP2 LY6H LYZ MACROD2 MACROH2A1 MACROH2A2 MAD2L1 MAFG MAGED1 MAGI2 MAGT1 MAMLD1 MAOB MAP1B MAP2 MAP2K1 MAP3K20 MAP4 MAP4K1 MAP6 MAP7 MAP7D2 MAPK10 MAPK4 MAPK7 MAPK8IP2 MAPK8IP3 MAPK9 MAPKAP1 MAPKAPK5 MAPRE1 MAPRE2 MAPT MARCHF3 MARK1 MAST1 MAST2 MAST4 MASTL MATK MBD2 MBD5 MBNL1 MBNL2 MBNL3 MBOAT1 MCF2L MCF2L2 MCM3 MCM4 MCM5 MCM6 MCM7 MCM8 MCM9 MCMBP MCPH1 MCRIP1 MCU MCUB MDGA2 ME1 ME2 MED12L MED8 MEF2A MEGF10 MEIS2 MELK MERTK METTL15 METTL4 MFAP3L MFHAS1 MFSD8 MGAT4C MGAT5 MGAT5B MGLL MGME1 MGMT MGST1 MICALL2 MICB MID1 MIS18A MIS18BP1 MKLN1 MLIP MLLT3 MMD2 MMP16 MMS22L MND1 MNS1 MOBP MPDU1 MPDZ MPHOSPH8 MPHOSPH9 MPP7 MPPED2 MRAS MRE11 MRPL41 MRPS27 MRTFA MS4A4E MSH2 MSH3 MSH4 MSH6 MSI2 MSRB3 MT-ATP8 MT3 MTBP MTCL2 MTERF4 MTF2 MTHFD1 MTHFD1L MTHFD2 MTMR3 MTMR7 MTSS2 MTUS2 MVK MX1 MXD3 MXD4 MXI1 MYBL1 MYH10 MYL12B MYO10 MYO16 MYO19 MYO1C MYO1D MYO6 MYOM1 MYRIP MYT1L N4BP2L2 NAB2 NACA NALCN NALF1 NAP1L1 NAP1L4 NASP NAV1 NAV3 NBEA NCALD NCAM1 NCAM2 NCAN NCAPD2 NCAPD3 NCAPG NCAPG2 NCAPH NCKAP1 NCKAP5 NCKIPSD NCOA1 NCOA6 NCS1 NDC1 NDC80 NDE1 NDFIP2 NDRG4 NDST3 NDUFAF6 NDUFB1 NEBL NECAB1 NEDD1 NEDD4 NEDD4L NEDD9 NEGR1 NELL1 NELL2 NEMP1 NEMP2 NEO1 NET1 NETO1 NETO2 NEURL1 NEURL1B NF2 NFASC NFATC2 NFATC2IP NFATC3 NFE2L2 NFIB NFIC NFIX NFX1 NHS NIBAN1 NIM1K NIPA2 NKAIN2 NKAIN3 NKIRAS1 NLGN1 NLGN4X NLGN4Y NME3 NMNAT2 NNT NOD1 NOL4 NOP56 NOS1AP NOVA1 NPAS2 NPAS3 NPAT NPC2 NPTX1 NR1D2 NR2C1 NR2F1 NR3C2 NRCAM NRDC NRG1 NRG2 NRG3 NRM NRXN1 NRXN2 NRXN3 NSD1 NSD2 NSD3 NSFL1C NSG2 NSMCE2 NSRP1 NT5C3A NTM NTNG1 NTRK2 NTRK3 NUCKS1 NUDT21 NUF2 NUP107 NUP153 NUP155 NUP160 NUP205 NUP210 NUP214 NUP42 NUP50 NUP54 NUP58 NUP85 NUP98 NUSAP1 NVL NXN NXPH1 NYAP2 OAS2 ODF2 OGDH OGFRL1 OIP5 OLA1 OLFM1 OLFM2 OLFM3 OLR1 OMD OPCML OPN3 OPTN ORC6 OSBP2 OSTM1 OTUD7B OXCT1 P2RY8 P3H2 P4HA1 PAAF1 PABIR2 PABIR3 PACRG PACSIN2 PAFAH1B1 PAK1 PAK3 PAK5 PALM PALM2AKAP2 PAM PAQR4 PARD3 PARM1 PARN PARP1 PARP14 PARP2 PARP9 PARPBP PASK PATJ PAXBP1 PBRM1 PBX1 PBX3 PCBP3 PCDH10 PCDH11X PCDH15 PCDH7 PCDH9 PCGF6 PCLO PCNA PCNT PCSK2 PDE10A PDE1A PDE1C PDE2A PDE3A PDE4B PDE4D PDE4DIP PDE7A PDE7B PDE8A PDE9A PDGFB PDIA3 PDP1 PDS5A PDS5B PDSS1 PDSS2 PDXDC1 PDZD2 PDZRN3 PDZRN4 PEAK1 PEX5L PFKFB4 PFKP PGAM1 PGP PHACTR1 PHACTR2 PHACTR3 PHACTR4 PHF19 PHF20 PHF21B PHIP PHTF2 PHYHIP PHYHIPL PIAS1 PIAS2 PICK1 PIDD1 PIF1 PIK3AP1 PIK3CA PIK3CB PIK3CD PIK3R6 PILRA PIM1 PIP4K2A PITPNC1 PKD2 PKIG PKM PKP4 PLA2G4C PLAAT3 PLAGL1 PLCB1 PLCB4 PLCE1 PLCH1 PLCXD3 PLD3 PLD5 PLEKHA5 PLEKHA6 PLEKHG1 PLEKHH3 PLGLB1 PLOD2 PLPP3 PLPPR1 PLPPR2 PLPPR4 PLPPR5 PLSCR4 PLXNA2 PLXNA4 PLXNB1 PLXNC1 PNISR PNPLA7 POC1A PODXL2 POGLUT3 POLA1 POLA2 POLD1 POLD3 POLE POLE2 POLH POLQ POLR2D POLR2H POT1 POU6F2 PPARD PPARGC1A PPFIA2 PPFIA4 PPFIBP1 PPIH PPM1E PPM1G PPP1R12A PPP1R15A PPP1R16B PPP1R8 PPP1R9A PPP2R2B PPP2R2C PPP2R3B PPP3CA PPP4R1 PPP4R4 PPRC1 PRB2 PRDM16 PRDM5 PREX2 PRICKLE1 PRICKLE2 PRIM1 PRIM2 PRIMPOL PRKAA1 PRKAA2 PRKACB PRKAG2 PRKAR1B PRKCA PRKD1 PRKDC PRKG1 PRKN PRPS2 PRPSAP1 PRR11 PRR16 PRTFDC1 PRUNE2 PSD PSIP1 PSMB9 PSMD1 PSMD14 PSPC1 PTBP2 PTCH1 PTCHD1 PTCHD4 PTN PTPDC1 PTPN13 PTPN14 PTPN22 PTPN4 PTPN5 PTPN7 PTPN9 PTPRB PTPRD PTPRE PTPRJ PTPRK PTPRN2 PTPRR PTPRS PTPRT PTPRZ1 PUM2 PURG PXYLP1 QRICH2 QTMAN RAB10 RAB11FIP4 RAB27A RAB27B RAB39A RAB3C RAB5B RAB7A RABEP2 RABL6 RAC2 RACGAP1 RAD18 RAD21 RAD51AP1 RAD51B RAD51C RAD54B RAD54L RAF1 RALB RALGAPA1 RALGAPA2 RALY RALYL RAP1GAP RAPGEF3 RAPGEF4 RAPGEF5 RAPGEFL1 RARB RASGRF1 RASGRF2 RASSF1 RB1 RBBP4 RBBP7 RBBP8 RBFOX1 RBFOX3 RBL1 RBM15 RBM17 RBM6 RBMS3 RCAN2 RCC1 RCC2 RDX RECQL RECQL4 REEP2 RETREG1 REV1 REV3L REXO5 RFC1 RFC2 RFC3 RFC4 RFC5 RFTN2 RFWD3 RFX2 RFX4 RGMA RGS17 RGS20 RGS6 RGS7 RGS7BP RHBDD2 RHBDL3 RHEB RHOA RHOBTB1 RIC1 RIF1 RILPL1 RIMBP2 RIMS1 RIMS2 RIN2 RIPOR2 RIT2 RMI1 RNF121 RNF13 RNF138 RNF144A RNF168 RNF180 RNF19A RNF213 RNF38 RNGTT RNPEP ROBO1 ROBO2 ROR1 RORA RORB RP2 RPA1 RPA2 RPH3A RPRD1B RPS6KA2 RRM1 RRP1B RSPO2 RSRC1 RSRP1 RTN1 RTTN RUFY1 RUMY1 RUNDC3B RUNX1 RUNX1T1 RYR2 RYR3 S100PBP SAC3D1 SAE1 SAMD12 SAMD4A SAMHD1 SAMTOR SANBR SASH1 SASS6 SAT2 SATB2 SBNO1 SCAMP1 SCAMP5 SCAPER SCD5 SCG5 SCGB2B2 SCLT1 SCMH1 SCML1 SCN1A SCN2A SCN3A SCN8A SDK1 SEC11A SEC14L1 SEC22A SELENOI SEM1 SEMA3A SEMA3E SEMA5A SEMA6A SEMA6D SENP1 SEPTIN10 SERPINE2 SERPINI1 SESN1 SETBP1 SETD1A SETD3 SETD5 SEZ6L SFI1 SFMBT1 SFT2D2 SFXN5 SGCD SGCZ SGIP1 SGO1 SGO2 SGSM1 SH2B3 SH3BGRL2 SH3D19 SH3GL2 SH3GL3 SH3KBP1 SH3PXD2A SHANK2 SHC2 SHC3 SHCBP1 SHISA6 SHISA9 SHISAL2A SHLD2 SHROOM3 SHROOM4 SIDT1 SIMC1 SIN3A SIN3B SIPA1L2 SIPA1L3 SKA2 SLBP SLC12A8 SLC13A3 SLC14A1 SLC16A1 SLC16A7 SLC1A2 SLC1A4 SLC20A1 SLC24A2 SLC24A3 SLC24A4 SLC25A18 SLC25A19 SLC25A26 SLC25A29 SLC25A40 SLC26A2 SLC2A9 SLC35F1 SLC35F3 SLC35F4 SLC37A4 SLC38A1 SLC38A12 SLC40A1 SLC41A2 SLC44A5 SLC47A1 SLC4A10 SLC4A4 SLC6A1 SLC6A11 SLC6A17 SLC7A1 SLC7A11 SLC7A14 SLC7A2 SLC7A6 SLC8A1 SLC8A3 SLC9B2 SLC9D1 SLCO3A1 SLF1 SLF2 SLFNL1 SLIT2 SLIT3 SLITRK5 SLX4 SLX4IP SMAD1 SMAD6 SMAP2 SMARCA2 SMARCC1 SMARCC2 SMC1A SMC1B SMC2 SMC3 SMC4 SMC5 SMCHD1 SMG1 SMG6 SMIM13 SMOC1 SMPD4 SMYD3 SMYD4 SNAP25 SNAP91 SNCB SND1 SNED1 SNRNP40 SNRPD1 SNRPN SNTG1 SNX10 SOBP SORBS1 SORBS2 SORCS1 SORCS3 SOX2 SOX5 SOX6 SP3 SPARCL1 SPATA33 SPATA6 SPATA6L SPATS2 SPATS2L SPC25 SPDL1 SPECC1 SPIDR SPNS3 SPOCK1 SPOCK2 SPOCK3 SPPL2A SPTB SPTBN1 SPTBN4 SRBD1 SRCIN1 SREBF2 SRGAP2 SRGAP2B SRGAP3 SRPK1 SRRM3 SRRM4 SRSF10 SRSF4 SRSF7 SSH2 ST14 ST6GAL2 ST6GALNAC5 ST8SIA1 ST8SIA3 ST8SIA5 STAB1 STAG1 STAT1 STAU1 STEAP3 STIL STIM1 STK24 STK3 STK32B STK33 STMN1 STOX2 STPG2 STRN STT3B STXBP1 STXBP5 STXBP5L STXBP6 SUCLA2 SUCLG2 SUCO SUGP2 SUPT16H SUPT3H SUSD4 SUZ12 SV2B SWT1 SYBU SYCP2L SYK SYN2 SYN3 SYNCRIP SYNE1 SYNE2 SYNE3 SYNM SYNPO2 SYNPR SYP SYT1 SYT14 SYT16 SYT17 SYT7 SYTL4 TACC3 TADA2A TAF12 TAF15 TAF1B TAF5 TAF5L TAFA1 TAFA2 TAFA5 TAOK2 TAOK3 TARS3 TBC1D1 TBC1D31 TBC1D4 TBCE TBXAS1 TCF12 TCF19 TCF7L1 TCP11L2 TDP1 TDRD7 TENM1 TENM2 TENM3 TENM4 TENT4A TESC TESPA1 TFDP1 TFR2 TGFB2 TGFBI TGFBR3 THOC1 THOC3 THRAP3 THRB THSD7A THY1 TIAM1 TICRR TIMELESS TIMM23B TJP1 TK1 TLK1 TLR5 TM7SF3 TMBIM1 TMCO4 TMEFF2 TMEM106C TMEM107 TMEM108 TMEM116 TMEM131L TMEM132A TMEM132B TMEM132C TMEM132D TMEM135 TMEM143 TMEM150A TMEM150C TMEM161B TMEM178A TMEM178B TMEM218 TMEM232 TMEM38A TMEM71 TMEM87A TMPO TMTC1 TMTC2 TNFAIP8 TNFRSF10D TNFRSF11A TNFSF13B TNIK TNR TNRC6A TNS3 TOE1 TOM1L2 TONSL TOP2A TOP3A TOPBP1 TOX TPD52L1 TPGS2 TPM3 TPM4 TPPP TPR TPX2 TRA2B TRAIP TRAPPC10 TRAPPC9 TREM2 TRERF1 TRHDE TRIM2 TRIM24 TRIM33 TRIM37 TRIM9 TRIP13 TRMT1L TRMT9B TRMU TRNAU1AP TRPC4 TRPM3 TRPM7 TSC22D1 TSHZ2 TSPAN15 TSPAN31 TSPAN7 TSPOAP1 TSPYL2 TTC13 TTC14 TTC28 TTC7A TTF2 TTI2 TTK TTL TTLL5 TTLL7 TTYH1 TUBA1B TUBA8 TUBB TUBE1 TUBGCP3 TUBGCP5 TUSC3 TXLNA TYK2 TYMS TYRO3 TYW1 UBA2 UBAP2 UBASH3B UBE2B UBE2D2 UBE2D3 UBL3 UBR7 UCHL1 UFD1 UGDH UHRF1 UHRF2 ULK1 ULK4 UNC13A UNC13C UNC50 UNC5A UNC5C UNC5D UNC79 UNC80 UNG UPF2 UPP2 USP1 USP12 USP13 USP31 USP37 USP39 UTP23 UTRN VAPB VAV1 VAV2 VCAN VDAC3 VIM VKORC1L1 VPS13B VPS37B VPS8 VRK1 VSIG10 VSNL1 VSTM2A VWC2 VWC2L WASF1 WDFY2 WDHD1 WDR12 WDR17 WDR33 WDR49 WDR62 WDR7 WDR70 WDR76 WDR90 WEE1 WNK1 WNK2 WSB1 WWC1 WWOX WWTR1 XKR4 XPO1 XPO4 XRCC2 XRCC3 XRCC4 XRCC5 XYLB YPEL2 YPEL3 YPEL5 YWHAG YY1 ZBED4 ZBTB20 ZBTB38 ZBTB4 ZBTB7C ZC3H7A ZDHHC11B ZDHHC12 ZDHHC13 ZDHHC17 ZDHHC6 ZER1 ZFAND3 ZFHX3 ZFHX4 ZFP30 ZFP36L1 ZFP36L2 ZFPM2 ZFX ZFYVE28 ZFYVE9 ZGRF1 ZHX2 ZMAT4 ZMYM1 ZNF236 ZNF248 ZNF257 ZNF337 ZNF365 ZNF367 ZNF385B ZNF385D ZNF43 ZNF462 ZNF483 ZNF490 ZNF518B ZNF519 ZNF521 ZNF532 ZNF536 ZNF569 ZNF592 ZNF608 ZNF609 ZNF611 ZNF66 ZNF682 ZNF710 ZNF714 ZNF718 ZNF726 ZNF730 ZNF804B ZNF823 ZNF827 ZNF83 ZNF85 ZNF90 ZNF93 ZNF98 ZNRF2 ZSWIM5 ZSWIM6 ZSWIM9 ZWILCH ZYX
